Gene lists read by software from the paper's tables and supplementary files (Rummagene). Names were converted to human gene symbols, whatever the organism studied; row order is not kept.

Genes (244): ABI1, ABL1, ABL2, ACVR2A, AFF1, ANKRD11, ARHGAP26, ARHGEF12, ARID1B, ARID2, ASMTL, ASXL1, ATM, ATP10A, ATR, BCL11A, BCL11B, BCL2, BCL2L11, BCL6, BCOR, BCORL1, BCR, BIRC3, BRAF, BTG1, BTLA, CALR, CBFA2T3, CBFB, CBL, CBLB, CCNC, CCND3, CD79B, CDK4, CDK6, CDKN2A, CDKN2B, CEBPA, CNOT3, CREBBP, CRLF2, CSF1R, CSF3R, CTCF, CTNNB1, CTNND2, CUX1, CXCR4, DEK, DGKH, DMD, DNMT3A, DNMT3B, DUSP22, EBF1, EED, EGFR, ELL, EP300, EPOR, ERBB2, ERG, ETV6, EZH2, FANCL, FBXW7, FGFR3, FHIT, FLI1, FLT1, FLT3, FYN, GATA1, GATA2, GATA3, GNAS, GNB1, H1-3, H1-4, H1-5, H2AC16, H2AC17, H2AC6, H2BC17, H2BC5, H3C10, H3C11, H3C12, H3C4, H3C6, H3C8, HIP1, HOXA9, HRAS, IDH1, IDH2, IKZF1, IKZF2, IKZF3, IL2RB, IL7R, IRF4, IRF8, JAK1, JAK2, JAK3, KAT6A, KDM5A, KDM6A, KIT, KLF6, KMT2A, KRAS, LCK, LEF1, LYN, MAF, MAFB, MAP2K1, MAPKAP1, MCL1, MDM2, MDM4, MECOM, MED12, MEF2B, MEF2C, MLF1, MLLT1, MLLT10, MLLT3, MNX1, MPL, MSH2, MSH6, MSI2, MTOR, MYB, MYC, MYCN, MYD88, MYH11, NCOR1, NF1, NOTCH1, NOTCH2, NOTCH3, NPM1, NR3C1, NRAS, NSD1, NSD2, NT5C2, NTRK3, NUP214, NUP98, P2RY8, PAX5, PBX1, PDGFRA, PDGFRB, PDS5B, PHF6, PICALM, PIGA, PIK3C2B, PIK3C3, PIK3CA, PIK3CD, PIK3CG, PIK3R1, PIM1, PML, PMS2, PPM1D, PRDM16, PRKCA, PRKDC, PRPF40B, PTEN, PTK2B, PTPN11, PTPN2, PTPRD, RAD21, RAD51, RAD51C, RAP1GDS1, RARA, RB1, RET, RIT1, RPL10, RPN1, RUNX1, RUNX1T1, SESN1, SETBP1, SETD2, SF3B1, SH2B3, SLIT2, SMARCA4, SMARCB1, SMC1A, SMC3, SOCS1, SOCS2, SOS1, SOX4, SPRED1, SRC, SRSF2, STAG2, STAT3, STAT5A, STAT5B, SUZ12, SYK, TBL1XR1, TCF12, TCF3, TCF7L2, TET1, TET2, TET3, TOX, TP53, TSC1, TSC2, TSLP, TUSC3, TYK2, U2AF1, U2AF2, USP8, USP9X, WT1, WWOX, XPO1, XRCC3, ZRSR2
Column: advancesADV2021005634-suppl1.xlsx-S2_Leukemia_gene_list-Table_S2_List_of_246_leukemia-related_genes
Caption: Click here for additional data file

Genes (32): ATM, BRAF, CDKN2A, CREBBP, CRLF2, CTCF, ETV6, EZH2, FBXW7, FLT3, IL7R, JAK2, JAK3, KDM6A, KLF6, KRAS, MED12, MYCN, NOTCH1, NOTCH2, NRAS, NSD2, PAX5, PHF6, PIK3CD, PTEN, PTPN11, SETD2, SF3B1, SH2B3, STAT5B, TP53
Column: advancesADV2021005634-suppl1.xlsx-S3_Mutation_details-Table_S3_Mutational_landscape_of_the_DFCI_16-001_cohort_by_RNA-seq
Caption: Click here for additional data file

Paper: PMC8864659
